Paper: PMC11748810
Gene lists read by software from the paper's tables and supplementary files (Rummagene). Names were converted to human gene symbols, whatever the organism studied; row order is not kept.

Column: 12876_2025_3603_MOESM1_ESM.docx-3-Core_indicators
Genes (7): IL18 IL4 IL6 IL22 IL17A GATA3 TBX21
